Paper: PMC10792461
Source: Rummagene, which extracts columns of genes from supplementary tables. Genes are given as human symbols even where the study used another organism, and not in the table's order.

Column: mmc3.pdf-0-CD16
Genes (17): CCR2 CCR3 CD14 CD163 CD33 CD80 CD86 CSF1R CXCR3 IL3RA IL5RA IL7R KIT KLRD1 MRC1 NCAM1 PTGDR2

Column: mmc8.pdf-0-Unnamed_0
Genes (41): ANKRD22 ASAH1 B2M CALHM6 CD52 CD74 CST3 CXCL10 DNAJB1 DUSP1 EPSTI1 FCGR1A GBP1 GBP2 GBP5 IFI44L IFI6 IFIT2 IFIT3 IFITM3 IRF1 ISG15 ISG20 LAP3 MT2A MX1 NR4A1 PARP14 PECAM1 PLAC8 PSME2 RSAD2 SOCS1 SYP TKT TMSB10 TNFSF10 TUBA1B TYMP VAMP5 ZFP36L1

Column: mmc11.xlsx-Sheet1-Antigen
Genes (17): CD14 CD163 CD19 CD33 CD80 CD86 CEACAM8 CSF1R CXCR3 IL3RA IL5RA IL7R KIT KLRD1 MRC1 NCAM1 PTPRC

Column: mmc17.xlsx-Hallmark-geneID
Genes (12): ABCB4 BANK1 CD79B CFD E2F5 GSTM1 IGFBP4 KCNIP2 KCNN4 STRBP TPBG TRIB3

Column: mmc17.xlsx-Reactome-symbols
Genes (39): ABCB4 ADRB1 ATP8B1 BCL11A BLNK CD180 CD19 CD72 CFD CXCR5 DYNC2I2 E2F5 EBF1 ELL3 FCER2 FDX2 GATM GSTM1 HLA-DQB2 IGFBP4 LARGE1 MARK4 MDGA1 OSBPL10 P2RX5 PDE5A PLEKHG1 PWP2 SCN4A SLX1B SPTBN5 TAS1R3 TEAD2 TIAM2 TNFRSF13B TNFRSF13C TRIB3 TRIP10 VPREB3
